Paper: PMC10824881
Gene lists read by software from the paper's tables and supplementary files (Rummagene). Names were converted to human gene symbols, whatever the organism studied; row order is not kept.

Column: 11060_2023_4531_MOESM3_ESM.xlsx-Offspotter_DNARNA_intersect-Unnamed_11
Genes (10): MAP7D2, MGMT, ITGA4, PXDN, CNTNAP2, LRATD1, CADM1, CLSTN2, FEZ1, FN1
